Source: Rummagene, which extracts columns of genes from supplementary tables. Genes are given as human symbols even where the study used another organism, and not in the table's order.

Genes (18): CD14, CD163, CD19, CD209, CD33, CD36, CD68, CD80, CD86, CR2, CX3CR1, FCGR1A, ICAM1, ITGA1, PTPRC, S100A9, SIGLEC1, VCAM1
Column: Table_2.docx-0-Target
Caption: Antibodies ( Supplementary Table 1 for Lymphoid panel and **Supplementary Table 2**)  Click here for additional data file

Genes (20): BCL6, CCR4, CD19, CD27, CD36, CD38, CD4, CD44, CD7, CD8A, FOXP3, GATA3, IL7R, KIT, KLRB1, LAG3, MME, NCAM1, PTPRC, TBX21
Column: Table_1.docx-0-Target
Caption: Antibodies ( **Supplementary Table 1**)  Click here for additional data file

Paper: PMC8129576
